Paper: PMC6724471 (part 3 of 3)
Source: Rummagene, which extracts columns of genes from supplementary tables. Genes are given as human symbols even where the study used another organism, and not in the table's order.

Column: ADVS-6-1900782-s007.xlsx-C-Unnamed_4
Caption: Supplementary  Click here for additional data file
Genes (165): DYNLT2B MYL1 MUS81 LCORL SCAMP3 METTL13 SLC29A1 CSF1 SPATA19 RNGTT TBX4 AQP11 DENND6A NR1D1 ITGA4 DYNC2H1 SWSAP1 TMED3 CNTNAP2 MRPS5 TSPAN1 UBE2E1 CAGE1 ZNF569 RPS23 CFAP276 SOBP SLC39A12 GAREM2 CSTF1 TRIB3 RNF8 FAM110B ARHGAP6 ANO10 ZNF519 TPPP SYNGR2 PDCD2 ANAPC11 COQ9 VHL OR2M7 SCG3 H2AC17 NUDCD2 HHEX GABPB1 MGST3 ARL13B MUC1 ZIC3 MRPS26 PPARG PTPDC1 PYROXD1 PDGFC AGPAT5 ITGAM IDNK BSND MYO1C VCAN SIAH2 TRAF1 PSMG4 ADAM19 KIF9 LTK MAGEF1 NUDT16L1 CTNNA2 WASHC5 CPNE8 TMCC2 ZNF561 LAMTOR1 KRT14 LRRC14 MED8 NPTX1 PBK TMEM165 TTLL1 SAMD4B ANKRD34C LIPT1 HID1 STRADB S1PR5 VPS13C THRA GLMP LAMTOR4 PARVG MC4R SLC22A24 GP5 FBXO16 COL5A2 EXOSC2 GNG3 ECHDC3 PTPRJ SLC28A1 SLC34A2 OTOG FOLR2 ZNF777 VPS37B DGAT2L6 PCCA LIMA1 RHEBL1 ZNF133 SUN1 COA5 ATP13A1 KIF3A EQTN ZNF358 MNMIP1 RAB21 NDUFS8 TTC28 KRTAP9-9 ZBTB14 MMUT MRPS21 CNTNAP5 GPT2 LRRFIP2 SGCB TRAPPC2 ADGRG1 MCM6 EPS15L1 IRF7 E2F6 LUC7L3 CACYBP CSAD CHODL CFHR1 ARRDC1 TCOF1 CATIP KLHL22 GIT1 UPP1 TSACC RIOK3 AK5 XRCC4 PLPP6 C14orf132 AMER3 ZNF428 KCNH4 KRTAP9-4 PRMT8 FOXD4L5 KRT85 PRR5-ARHGAP8 FOXL1

Column: ADVS-6-1900782-s008.xlsx-8-1-Supplementary_8-1_Differentil_genes_between_U87_EGFRvIII_and_Wildtype_cells_in_TCGA_GBM_cohort
Caption: Supplementary  Click here for additional data file
Genes (1399): CIB2 PZP H2BC12 CACNG7 HMGN5 DIO1 KDM4C KIN RTP1 MAP3K4 LRRTM4 MET BFSP2 TLE6 ATP1B2 PMP2 SFPQ HKDC1 RHPN2 SOCS2 AKAP10 RTL8A DNAJC9 RPH3A CLIP1 COX7B2 CDKN2B FBXW10 PTGDS TBC1D8B ZNF582 NUP50 RBBP7 H4C8 LRP5 CYP24A1 TFPT CCDC154 RHCE PHLDB2 FBXW9 COL14A1 GCNT4 TLX3 ACSBG1 PKIB NR1H2 KAZALD1 SETMAR CXCL5 CIMAP1A IGFBP1 PTPRA SEZ6L PITX3 SELENBP1 F3 IFITM3 RAB20 SLPI DDIT3 GRIP1 METTL1 SLC26A7 PLSCR1 CDK6 ACSS3 NOG CDH2 TCN1 PRH2 FBXO3 ARSJ PLD5 BIRC3 ARAP2 TMEM40 SHISA2 WFDC12 FHIT CSPG4 CA2 PPP1R15A POLR3A ERCC6 TRPC4AP OXTR MAB21L2 RHOBTB1 GTF2A1L FGFR4 SCUBE1 VTI1A PRSS48 CALHM3 CLGN TMTC1 SNTG2 NANS TNFSF4 SPATA12 RGS6 ITCH GLIS1 PAX5 CUL2 MKX CEMP1 MTMR11 PPFIA2 TM4SF20 GFRA1 OMP ZNF248 SNX5 FAM3C SMPD4 UNC45A GJA9 DPYSL2 HSPBAP1 PFDN2 SIGMAR1 CNR1 RIPK4 POPDC1 ESRP1 EPB41 LMO1 PREX1 SPATA6 TSLIG3B CCDC66 KCNIP1 YTHDF2 VPS16 PPP1R27 MT1X H2AB1 RRP1B CAVIN1 MTMR10 CYP26B1 LMOD2 IL4 CRK ZNF28 PKDREJ ERAS ARTN PRDM11 VPS26B LTA CDH3 PLIN3 FGG PGBD3 CRYGS SMOC1 FEM1C ROPN1B CR1L ZNF613 LSMEM2 CCSAP RBBP9 B4GALNT4 PTPN11 ZNF134 JAKMIP2 SLITRK3 KCNT2 CIBAR2 PCMTD2 COQ8B COL24A1 DOK7 NUTM2D H2AC18 CCDC61 GPC3 CLMP CBARP AGPAT2 DPY19L3 SPINK9 MED12L RASSF2 ZNF853 NTSR1 SYS1 BCL2 SETD3 PCSK5 TBCB ZCWPW2 PLAA PITPNC1 VHLL CSMD3 ITPRID2 ZNF268 ETV4 FAM209A ZNF521 GADD45B ODF2L RRAGA ABI2 EPHA7 FLNB SEMA3D F11 ADGRF4 KCNQ2 CD24 RCAN3 SLC16A7 EIF2S3 DPF3 TRIB2 MACROD2 SH3GL2 NR0B1 HYAL3 CCDC110 B3GNT3 SLC6A20 ALDH1B1 SMCO3 C10orf53 PDLIM5 COL4A6 RAPSN EEF1AKMT2 TRIP10 SBF2 ATP6V1E2 DUS1L GNAI1 PDGFA CTTNBP2NL H2BC17 RNF215 CAPN1 NCEH1 ADGRB2 BBOX1 CHRM3 RTL8B ZNF572 SFRP5 LRRTM3 TREX1 IDH1 ERN2 KAT5 USP50 PPEF2 ZNF470 DMRTA1 NALF1 GJC3 ANKEF1 TMPRSS13 FAM167A GTF2E1 RPS6KA5 ZBTB42 VTCN1 H2AC17 CHMP4B ZACN WASHC2C PDCD11 TEX11 AMIGO1 ZNF260 INHBE RORA NHS REM1 TREX2 CGNL1 ACVR1 NACA TMEM35A REC114 MIX23 R3HDM4 CACNA1E ZNF568 PHF7 LNP1 PLS1 KCNE5 LZTS2 RMND1 RAB34 RICTOR PITPNA TMED7 P2RX3 SDC4 KCNF1 ASTN2 KCNE2 CAMK2B RNF112 TMC2 KISS1R FRMD6 TUBG2 NTRK3 LDHB SLC18A1 STK33 NACA2 CRACR2B ZFP28 C19orf12 ZNF773 ARHGAP28 EGF SLC6A16 THY1 PSMA8 TM6SF2 AMPH CLXN ATRNL1 SLIT1 PTTG2 DUOXA1 ROBO2 RAD51AP2 BFSP1 ZNF497 HMGN3 LHB SCUBE3 LIMS3 VAMP1 THUMPD1 NMUR2 PAX1 CCDC106 COL4A4 GALNT4 SERGEF ATP1B4 HAPLN1 SIRT1 TSPYL6 SAA2 NAA38 ZNF653 AIM2 SERPINC1 MGAT4C IRAK2 AP2A2 CCDC198 PPM1J HADHA SLC5A1 ECHS1 CTSV GBX2 OR2AK2 IL17C ISY1 CADM3 TLE5 HLTF HMGN1 ZFPM2 MOGAT2 RFWD3 PPWD1 CD99 FOXN4 LDLRAD3 SHQ1 PLEKHF2 CHTOP CLPB GTF2H5 GYS2 SIRAL2 UGCG KLF17 SDR42E1 SLC6A9 BMP4 DDRGK1 OGN RPL11 DIRAS1 PABPC4L NDST3 CSTF2T INHBC H2BC5 TKTL2 TSPAN3 AMDHD1 TKT COL11A1 YWHAB PTN CRTAC1 H3C14 NSUN6 CXCL8 EPS8 MAP1LC3A AP5S1 ZNF114 ILDR1 CEBPD PLAC8 SSC5D MAB21L1 RNF133 SPMIP10 ACSM1 TUBA4B HRH1 TUSC1 IGSF1 SSBP3 CHST11 RASAL2 IMPDH2 VAT1L LRRC47 TARS2 SUPV3L1 CSDC2 NUP62CL SSH3 ELP4 DDAH1 MTARC2 ZFP57 GAP43 KRTAP13-4 ZYG11A DEPP1 NR2E1 EID2 ZFP64 TRIQK MLLT3 ARMS2 CSTPP1 KIAA0040 HS3ST3B1 SLC2A14 GPHRB SCRN1 PLEKHA4 PTPRZ1 NUMBL LPL RALGDS CAMK2D SUPT7L STOML3 GRIK5 CPSF3 EDN1 SLC6A11 SPIDR TMEM179 PCDHGA10 ZNF570 P4HA3 CDK15 CXCL12 ZBTB16 PTBP2 SAR1A NEUROD4 BTBD2 SYCE1L MAGEE1 GPR108 EFS PRTFDC1 IL13RA2 TMEM88 TTC16 DNAJA4 LRRC4B ZFYVE27 MYO3B PSEN2 ZFR GPR139 GLP1R TNNC1 PSMF1 CDH4 PELI1 ANKRD7 KLRG2 NOLC1 GABPB2 SFR1 NHERF1 H2AC8 OMA1 DUS2 MYB RHBDD1 STUM HSPB3 GRID2 SEC23B XPNPEP1 KCTD14 POLR1E PLIN4 LGALSL ZBTB32 PI4K2A KLHL31 KIR2DS4 SOAT2 IL20RA FERMT1 CLDN6 YTHDF1 TMOD2 MISP OR1J4 EMILIN3 RPL22 TMBIM1 IL22RA2 MEIG1 IRX6 PLEKHA5 RBM12B PCDHA6 MARK1 SPATA13 PNMA2 GKN2 NUCB1 KCNA3 NEK6 GNG7 STAR VIPR2 HMX1 NSUN2 RSPO4 BRS3 GPX3 ISLR NUDT7 MT1M DDR1 B3GALT4 FKBP9 MYH14 ABCD4 RAB38 SLC7A3 TTYH1 ARC MLYCD SEMA4B PRTN3 CBLN3 SHH AQP5 NFYC FAM186A ZC4H2 NEXMIF PPP2R3A PLA2G3 ZNF239 GCNT1 RAB3GAP2 NDP CIMIP5 C2orf72 LCT LGALS9C CACNA1A MLC1 DKK1 ARHGAP36 VPS37D MST1R H1-2 SLC44A3 U2AF1 ZNF776 AKR7L HOXD8 FBXO17 KCNK4 DRAM1 C17orf67 NFKBIB PTPN9 ADAMTS16 PDC GSDMB SLC4A4 IGSF3 FAM228A EGLN2 DAP ETFDH SOCS6 IL11RA PLA2G2A ADAM19 ZNF230 PTX3 ZAR1L CARD8 PRR23A H2AC6 MCF2 BEAN1 TTF2 ZNF416 ZC3H12B HAPLN4 ENPP1 AGAP4 SLC44A5 ZC3H11D EXD2 IHO1 SSBP2 HYAL1 INHBB NOP58 ALDH18A1 TMPRSS6 SH3BP2 P2RY1 PER1 UTP3 KCNJ12 SPRY4 TSLIG3A ZSCAN12 SOST GBF1 RAP1GAP GPR63 SULF1 DTNA LRP4 SMG6 DAPL1 ISM2 MAP3K15 SLCO5A1 CNOT10 H2BC21 RGR H2AC11 DHRS13 ZNF112 ST8SIA5 YME1L1 TCOF1 PDIA5 BCAP29 CABP4 INTS6L ANKDD1A NUDT18 POFUT1 IGFALS VAV3 MTAP CEP126 SEC24C TSPAN15 CRTC3 SLC6A3 CD151 PDP1 GANC CRACDL SEC61G TCEAL9 PPP1R3E IRS2 SPRING1 FABP7 RUMY2 B4GALT5 LDOC1 RAB4A TIAM1 AKT2 STMN3 BATF3 UEVLD RAET1L UBE2E2 C10orf95 PTP4A2 CERS5 GOLGA6A KCNK2 FSIP1 BEST2 RAB4B IFIT1B TYRO3 LINGO4 PDE10A ELOVL4 ZNF790 PEPD DUSP7 SLC22A11 RPL23 PPP3CC AGPS GLUL TMEM140 SLC9A5 BMAL2 CCDC50 SIX2 PIGM TTC19 TDRKH STXBP6 HILPDA EXT2 KIF20B PPRC1 PCLO UHRF2 CSNK2A3 ARHGEF26 PPM1G SHPK PTX4 ALAS2 TTR TACR1 ADAMTS8 CFAP20DC FBXW10B TUFT1 NDUFAF1 WDR5B MYBPC2 UBC HIF1AN PCDHB1 SLC9B2 CARS1 SSU72 GARIN1B KLK9 TUBB2A KATNBL1 TXNRD1 SNX21 RAB42 TARS1 GRB7 PPP2R3B DPYS NABP1 SPRED2 TSPAN33 CLCN5 TSLIG3C E2F3 TLE3 LPAR1 ATP23 LCAT SLFNL1 USP8 ACKR1 PIGP KLF9 ZNF432 UROS ABHD6 TRPM3 RUVBL1 H2BC15 KBTBD11 NOVA2 GATD1 RLBP1 BCCIP SNTG1 MICU1 SFRP2 EVA1C LCE1F ZNF835 TOMM70 BCAR1 C21orf91 DUXA RCL1 INTS9 CITED1 TSFM AKR1B10 ZBTB9 DSPP SERPINB3 KSR2 CLDN12 CDC42EP4 CLSTN2 RARS1 ADGRF3 EXOSC1 DENND2A ZFP30 CXCL3 NRSN2 CDADC1 ATP12A HERC4 CDNF PYGO1 TMEM182 CPNE4 MAN2A2 GRM2 PIN4 COL9A3 TET1 PPP2R1A LFNG MTMR14 EXOSC3 ZNF576 GPR75 CTRC PHLDA3 CAPN11 RASL11B PC SLC22A3 KCNJ13 LCNL1 A4GNT MACROH2A2 PRPF18 IRX2 FGF1 GPR137 FOXS1 ADAM23 FLOT2 TMEM147 FGF12 FUT9 MYH15 SLC22A5 WSCD1 ENPP4 SMYD1 POLE4 RHCG QTRT2 ARPP19 TTC4 KCNK16 DPY19L4 IL36RN LHFPL6 GRIK3 LRRC8E LMTK3 SPRED1 CPEB2 MAPK6 C10orf88 GLB1L2 TSC22D2 RUBCNL KRT81 ASPG TRAM1L1 ETV5 TMBIM6 UBE2G2 FBXO10 GOLT1A NDN INSYN2A SLC22A1 TMPRSS2 DES IL18BP THNSL1 ST8SIA2 SMAD6 ZNF180 CCNB3 BMERB1 OPLAH MEOX2 ZDHHC16 SERPINA3 ZNF45 EYA1 PHYHD1 PACSIN3 SLC25A51 RIPPLY1 MSANTD4 STAU1 GHR IQCF1 ZFP36L2 H4C14 TMEM62 PIK3R3 LRRC8B H2BC11 ADGRG2 UNC5D GPLD1 SLC1A3 COX15 MTPAP TSEN54 HEPACAM ANKH H4C9 ARMH4 B3GALT1 RFX5 EVA1A CLEC4F SAMD4A SLC38A4 GNL2 CASP9 EPS8L2 HDHD2 LIPC REG1A NUDT5 ZNF614 ACSS2 ZNF486 MPDU1 WNT2 KLHL4 TRIM45 SCLT1 DUSP4 COL21A1 RAB3B KIF6 MRPL9 PPIF LAS1L C11orf86 CREB3L1 FBLN1 SOX15 RBPJ RNASE10 TASOR2 ARHGAP24 EDA TCF23 KBTBD4 MSTO1 NAMPT KCNQ5 PNMA3 LPAR4 RPS24 SCAMP4 NALF2 UTS2B RPL37 EIF4G2 CD1A TRDN TMEM87A PRSS8 KCND3 SUPT3H ABRAXAS2 OGFOD3 LIPJ PRICKLE1 ELOVL3 GRIK1 PAX9 NLGN4X BMF DPY19L1 TCEA2 CNTLN ZNF227 OBSCN C4orf17 PPP2R2D CST9 CNTNAP1 C1R BICD2 SLC39A14 CUTC MTARC1 RPS6 H2BC18 CUX1 FAM181A ENPP5 DDX50 ITPKC CRISPLD1 HTR2B TRIM17 SYT15 CHPT1 IRS1 EFNA2 CNN3 LRATD1 TIGD6 RHD RANBP6 FLRT2 SPIN4 TCEAL2 COL4A5 RANBP17 REG1B TP63 ESYT3 ERI2 ZNF804A MSRB2 SLC24A3 ABCD3 PLEKHG4 CDH6 MCU SLC12A8 AMH FAM186B ANGPTL1 MED25 PRSS37 PARK7 TPST1 KCNS3 DGAT2 EMP3 PAK5 SYNE1 SIPA1L2 DMRTA2 SGCD C14orf132 C14orf39 PCIF1 GFPT2 CDK4 RIMBP3 CYTIP ZNF560 ZNF211 ADAMTS17 FBP2 SATB2 LDHC SLC7A8 NANOS1 RNASE7 SOX9 ZYX VRK3 RPP30 VEGFC UMODL1 C5orf22 CPNE3 TCEANC ADRA1A SPPL2A MUC13 NKX2-5 ZNF558 ABCA10 ARL9 SFTPA1 HEPN1 PKD1L1 CYP2W1 CCT8 NCOR1 TLCD3A RRP12 TFDP2 ALDH4A1 KCTD19 ZNF583 PYROXD2 C1QL4 APEX2 FJX1 LAG3 ATP6V0A4 PTK2B H3C10 GSDMC UBQLN2 TTC23 TAS2R46 CLCA2 SBSPON ZNF585B FOCAD LRP6 PFN2 ZNF71 SOX3 PTGS1 ANXA5 GALNT13 RPS4Y2 CHST8 TIGD2 SPMAP1 CDH13 MFAP1 UBXN2B SUSD1 OR2B6 RCC2 SERPINA6 SEC24B IFT74 HIPK3 ADAMTSL1 DPYSL5 TEAD3 ARHGEF9 FAM167B MIOS MGAT5B ATP2A1 PDE4B GRIP2 ZNF468 RGS3 NAGS C8orf34 UBALD2 REC8 INSC BUB3 RUMY4 BMAL1 FOXE1 KLHDC8B SAA1 MAOB TMEM212 NOX1 DNAH12 KLHL25 RAB17 SLC9A8 HOPX HNRNPH3 KRT32 WDR3 HAUS2 RUNX1T1 NEGR1 C11orf52 CCND2 TSSK3 MATN2 ABHD17C ZNF679 CSNK2A1 ZNF485 ZBTB37 FLOT1 PTRH2 DLK1 DDB2 CHI3L2 PLEKHF1 PLCL2 HFE FLT3LG CDK14 H2AC15 JAM3 SLC5A3 ACTL7B CDKN2A ANKS1B TMEM158 IL1RAPL1 COL4A3 COL28A1 MIPOL1 CRB2 SPECC1 C19orf33 CACNG6 FCRLA PHF21A TENM4 RAB21 ATR PMVK MRPS6 TMEM63C FGF18 PLA2G4A KLHL9 NAV3 NLGN3 AIFM1 ERBB2 NSUN3 ECHDC3 POLR1F KCTD21 PITRM1 EFEMP2 LRP12 MUC17 CLDN2 SERPINB6 DDX18 EPCIP DCBLD2 SCML2 CDIN1 ELOVL2 IFNE ARMH1 IL1RAP C3orf62 EXOSC7 FAM133A IL32 PLPP6 TIAL1 STOX1 ADAM29 DERL3 ZFAT OIT3 SUSD5 FKBP1B NTN4 CCDC7 USP43 RNF24 PCDH9 STXBP5L FGD6 CYP4F11 UCN RORC DCT CRY1 METTL18 C11orf65 ZNF181 NUTM2A EGFR FHOD3 WDR41 EBP TBX1 TGM6 BAALC SEC23IP FBH1 PRDM7 PGPEP1 TSHR GTPBP4 LDLRAD4 SIRT7 DGKZ CAPN8 AKR1C3 LGR4 MOXD1 RNASE8 KCNIP3 SHISA3 AZGP1 DMWD SLC4A3 SCN9A PIK3C2A DHRSX IFRD2 ARSI PCDH20 PELI2 EDRF1 COL7A1 FAM168A NEDD9 MYLK PIGU GRHL1 KCTD3 KIFBP PCDH7 KANK4 ATP9A KLHDC8A BCL2L1 RIC3 RPL7 LRRC75A KREMEN2 AGPAT5 ITM2C TRMT1L SPRY1 ST8SIA1 ZNF836 SLC1A2 BMP6 BMS1 PARG FAM221B CREB3L4 PGRMC1 COLQ OR52B2 KCNG1 SLCO4A1 GP1BA CACNA2D1 LDB1 SHROOM2 PCSK9 MLANA WIPF3 OAZ3 ZNF615 MEIS2 SLC35F1 STAG3 SLC20A1 QDPR SPHK1 PPFIA1 CLDN9 GPR12 SULT2B1 CAPNS1 PYGO2 FAM131B SORBS3 MCUB OTX2 CACUL1 NACC2 PLAC1 FABP2 FBXL2 GOLM2 SOD2 AFAP1L1 POC1B PLEKHA6 SDC1

Column: ADVS-6-1900782-s008.xlsx-8-3-Supplementary_8-3_Differentil_genes_between_U87_EGFRvIII_and_Wildtype_cells_in_CGGA_GBM_cohort
Caption: Supplementary  Click here for additional data file
Genes (632): KLF4 SPINK8 MICAL1 SPATA6 OTOGL FZD4 NAALADL1 SLC44A5 VRK3 MT1G PITX2 SLC39A10 ACVRL1 KMT2C GJA4 COL6A5 ATRN NOTCH4 HTR1E OR51E2 LRRC38 PTP4A3 TNN ANAPC16 VWA8 RPH3A DMRTA2 PFKL NUDT4B TNFRSF18 HIGD1B ENPEP GNG7 ACSS3 ADCK1 RNF187 WRAP73 LAMC3 TBC1D20 CD320 LRRC75A PARVB SGCD VSIG2 GSTM1 SELL RNF41 MAMSTR EGR4 SOX17 MACROH2A2 CDCA7L ZFP69 PPP1R3G RBM28 CDH6 PPP1R13B PELI1 MAP3K6 INSYN2A CCM2L SLC38A5 AP5S1 SLC6A11 CARMIL1 NR2E1 PTH1R EGFL7 VN1R1 SERPIND1 NES HTR1F FZD10 MTTP ANKRD52 JAG2 LMO3 TULP2 ACOT12 PLN TLK1 AKAP3 CDC123 GPR21 ZNF138 TBX2 TULP1 SNTB1 DGKH NAT14 OAZ3 SCARF1 FGD3 GLS2 NOX4 ICAM2 LRATD1 C20orf202 SEMA3F DERL1 ZNF786 APLN PPP2R1A TPMT HTR1B ELOVL2 LPAR2 LDB2 AMDHD1 EGFR CYB561A3 SLC35F4 FOXG1 PAX7 DSC2 SH2D3C LPL THAP3 LRPPRC SMARCA5 PCDH19 SLC13A4 NR0B1 ELANE KCNK9 LEMD1 RHOJ C17orf107 EMID1 SOHLH2 MT-ATP8 FLOT2 TSPAN4 DES MDH2 UBAP1 TP53RK RNF152 HSD17B13 ZBTB43 PGAP3 SEC14L1 GIPC3 TIPE1 PTPRB FOXO1 PSORS1C1 NOTCH3 ZNF576 HSPA12B ADCY1 TMEM204 COL4A1 ST8SIA6 TIAM1 LIN7A METTL21A MIPOL1 AQP1 ZPLD1 DGKZ NICN1 MAGED1 ORC5 FOXL2 WDR91 GABRD KRIT1 SP8 EXOC3L1 TTC19 FOXQ1 PLEKHD1 CIDEA HDIP1 HS3ST3B1 AKT1 GRB10 NR5A2 ZNF865 MUC5B TERT NR3C2 ANGPT2 STS SYCP3 LXN FAM241A CAMLG DOCK10 ITGA1 GBP6 TMEM74B SLC38A9 UBL4A EPO TNFRSF4 EIF3K PET117 GPD1L SLC1A2 EPDR1 MOV10L1 RASD2 RDH13 CPNE9 SHROOM2 TNNT2 TSC22D1 CHPF PDE4A SOCS2 C2CD4B IRF2BP1 CAVIN2 C5orf22 KCNA1 ADCY4 SCAP ACE2 PURB SNX21 GSPT2 FHIP1B UBE2R2 STON1 SLC38A11 PTN ZNF446 IMPG1 KLC1 GPR4 LTF SFR1 RABL3 NDN REG1A DEPDC7 NPY2R ARAP2 ZNF366 C1QTNF1 AK4 UTP14A CNKSR2 TNFRSF19 RAMP2 GUCY1B1 AOC3 MED14 GDPD2 ITGA8 MT1H NPAS4 MYLK4 R3HCC1L PDS5B ZBTB45 CLDN5 SMYD1 TMEM164 SETMAR SMOC1 EPB41 NDUFA3 MT-CO2 TIE1 SRARP GATM THEM4 CDIN1 APOLD1 CYYR1 DPY19L1 IRGQ MAP4K2 TRIM24 ATP5F1B IQSEC1 SMIM43 GLRA2 ZKSCAN5 KDR LOXHD1 RAB37 EOGT PLS1 FOXL2NB GPR146 FAM180A SERPINE3 ABCB1 TSTD1 ADGRB2 PLXNA4 EPHA4 DYNC2I1 DLL4 GDNF DNAJA1 RBPJ FRMD5 UBE2Q1 PLXNA2 ALG9 SEZ6 EHD4 BCCIP UBA1 EIF4EBP3 TAX1BP3 DCLRE1C RGS5 DCBLD1 HSPBAP1 ZNF530 ST3GAL5 ERVW-1 ARHGEF15 RIPK2 NAALADL2 N4BP3 ADRB1 BDH2 CDNF FOXC1 PVALB FAM110D TMEM45B TAS1R1 SLC12A1 LYST PCDH12 HYAL2 CHKB ZNF132 GPR88 RNF182 SMIM7 VGLL2 DBR1 NUDCD3 ZXDB GLI1 SLCO5A1 TDRD1 BTNL9 ZNF415 PTCD1 ZNF883 ADGRF5 CDH5 KISS1R PLXDC1 WASL AFAP1L1 KCNIP4 MGLL FHL5 UACA MYLK2 PPP2R3A SLC12A9 HP DSP HTRA2 MRPL12 OGFOD1 MYO1B ZIC2 CNTNAP1 PIPOX GPER1 SLC13A5 ZNF358 TMEM163 NSUN3 CAV3 P2RY1 TSLIG3C DIPK2B TEFM CALHM5 TM4SF18 FUT1 PDCL SEMA6D SUFU HNF4G TSPYL1 MT3 OR51E1 COX4I2 LHCGR PDZRN3 LBP CHMP5 CBLN4 CCDC3 MEOX2 COBLL1 XIRP2 RCL1 COL4A2 ATP1B2 MT-ND4 TMEM168 CLEC3B EPAS1 CLDN10 PSMD3 MT-ND6 NLE1 CA2 EMILIN3 PLEKHH3 RALGPS2 PTPN14 ARHGAP29 ATP8B1 SELENOV UNC13C FOSB NDP PPFIA4 TASP1 ANAPC15 STK32A SEMA3G DGKG CEP70 MATN3 PRXL2B ACACB MCMBP TRPC6 IGDCC4 PDGFB CHL1 CORO1C MAEL DOCK6 ECSCR BCL6B TRIM9 GEMIN6 FAM185A SLC22A8 PLVAP THSD1 ERF PROK1 BCAM ABCG2 FBXO17 RAB27B TESPA1 TTYH3 RBM26 PIGS RRP8 PRKCH EXTL3 SNPH PTGFRN P2RY14 PUDP RASGRP1 NCALD C1orf115 PCDH8 PDE5A USP48 ZNF784 ZNF717 DPH1 COX7A2L ADGRL2 RAET1G RGS7BP SLC25A18 FAM50B FAM124B NOSTRIN MYCT1 B4GALNT1 TMEM92 CYSLTR2 TBX1 MRPL44 RPS6KA6 KCNJ6 TFRC ST3GAL3 ADGRG1 COX7A1 LRRC17 AAMDC TENM1 EXOC3L2 ZNF324B SHB MT-ND4L TFAM IGFBP1 PCDH9 FGD5 VTI1A POT1 ROBO4 RTL5 CCDC102B HSPB7 ADGRL4 PRODH GALNT11 HRC RAB34 MECOM ZNF521 MPZL2 EEF1AKMT1 NUTM2A LEPROTL1 CTH TDRD10 VPS36 OTOL1 MLC1 FLT4 FAM89A RASGRP2 ABCC12 KITLG NR4A1 IPMK NOS3 EMC6 GRID2 DCAF12 ACKR1 SOST SLC25A51 SOX18 AGRN CCNJ SHE CUTC C9orf78 C6orf15 PARP8 KCNA2 INIP ZC3HC1 GPCPD1 KCNK5 PERM1 PSRC1 ZNF416 ESAM ARHGEF12 MOCOS COQ5 REPS1 ATP13A4 SNX5 PDE7B GPHN EDN1 LRP6 GFOD1 TRPV3 IGSF11 NTRK2 P2RX7 NLK SYT2 DDIT4L SORCS2 INSR PREX2 ZNF680 TIMM29 USHBP1 AIM2 PON2 MMRN2 C2orf80 ARHGAP42 NUP107 KLHL14 CETP GEMIN8 ARSD SLC12A5 DPEP1 PDGFA SMYD2 IBA57 SLC4A3 RASIP1 SMYD4 TRMT9B SLC25A5 CDK16 ANKRD34C FLT1 USP38 PEAR1 VIPR1 SSBP2 FIGN MT-ND5 ANKRD13A SOX7 ACTR3B CLEC1A CADM3 HGD SLC52A3 CLEC14A ZDHHC2 F3 KCNS1 UBOX5 ERG INHBC CRIPT FBXO9 VWF F2RL3 RANBP9
